Source: Rummagene, which extracts columns of genes from supplementary tables. Genes are given as human symbols even where the study used another organism, and not in the table's order.

Genes (249): A2M ACTR2 ADA ADAM10 ADAM12 ADAM15 ADAM17 ADAM28 ADAM9 ADM AFDN AGRN ANGPT1 ANOS1 APOC1 APOC2 APOE APP AREG ARF1 ARPC5 B2M BGN BST1 BTLA C1QA C1QB C3 C5 CALCA CALM1 CALM2 CALM3 CALR CCL19 CCL2 CCL20 CCL23 CCL28 CCL3 CCL4 CCL5 CCL8 CCN1 CD14 CD200 CD22 CD24 CD274 CD34 CD47 CD48 CD55 CD58 CD59 CD70 CD80 CD86 CDH1 CFH CKLF COL14A1 COL16A1 COL18A1 COL1A1 COL1A2 COL3A1 COL4A2 COL5A1 COL6A1 COL6A2 COL6A3 COL9A2 CTF1 CXCL10 CXCL11 CXCL12 CXCL16 CXCL9 DLK1 DUSP18 EBI3 EDIL3 EFNA4 EFNB1 EREG F10 F13A1 FABP5 FADD FARP2 FBLN1 FBN1 FCER2 FGF20 FGF7 FGF9 FN1 FYN GAS6 GDF11 GNAI2 GNAS GPC3 GPI GSTP1 HBEGF HGF HMGB1 HSP90AA1 HSP90B1 HSPA8 HSPG2 ICAM1 ICAM2 ICAM3 ICAM4 ICOSLG IFNL1 IGF1 IGF2 IGFBP4 IL10 IL15 IL16 IL18 IL1A IL1B IL23A IL24 IL27 IL6 IL7 INHBA INSL3 IRAK4 ITGB2 ITGB3BP JAG1 LAMA4 LAMB2 LAMB3 LAMC1 LAMC3 LGALS1 LGALS3BP LGALS9 LIF LILRB4 LPL LRP1B LRPAP1 LTB LTBP1 LTBP3 LUM LY6G5C LYZ MADCAM1 MDK MFNG MICA MICB MMP9 MRC1 MTMR4 MYOC NAMPT NID1 NRG1 NRG4 NUCB2 OSM P4HB PDCD1LG2 PDGFB PECAM1 PGF PKM PLAT PLAU POMC PROC PROS1 PSAP PSEN1 PTDSS1 PTGS2 PTHLH PTMA PVR RARRES2 RGMA RPS27A RTN4 SAA1 SELPLG SEMA3B SEMA3C SEMA4A SEMA4D SEMA7A SERPINA1 SERPINE1 SERPINE2 SERPING1 SFRP1 SFTPD SHANK1 SLIT2 SPON2 SPP1 SPTAN1 ST6GAL1 TCTN1 TFPI TGFA TGFB1 TGFB2 TGS1 THBS1 THBS2 TIMP1 TIMP2 TIMP3 TLN1 TNC TNF TNFSF10 TNFSF12 TNFSF13B TNFSF14 TNFSF15 TNFSF18 TNFSF4 TNFSF9 TP53 TPH1 UBA52 UBB UBC VCAM1 VCAN VCL VEGFA VEGFB VIM WNT5A ZG16B
Column: Table_3.XLSX-LigMyeloid_RecepCD4-Table_S3_SingleCellSignalR_method_analysis_resutls_for_TNBC_data
Caption: of TNBC analysis using LR hunting and SingleCellSignalR were listed in Supplementary Tables 2, **3**  Click here for additional data file

Genes (194): ACKR2 ACVR1 ACVR2A ACVR2B ADAM17 ADCY7 ADGRE5 ADGRL1 ADRA2B ADRB2 AMFR AXL BMPR2 C3AR1 C5AR2 CAV1 CCR2 CCR4 CCR5 CCR6 CCR7 CCRL2 CD109 CD151 CD2 CD200R1 CD22 CD226 CD247 CD27 CD28 CD36 CD38 CD3D CD3G CD4 CD40 CD44 CD46 CD47 CD48 CD63 CD69 CD74 CD79A CD81 CD82 CD9 CD96 CR1 CR2 CTLA4 CXCR3 CXCR4 CXCR6 DPP4 ENG EPHA1 EPHA4 EPHB6 ERAP1 ERBB2 ERBB3 ESAM EZR F11R F2R FAS FGFR1 FZD3 FZD6 FZD7 GPC2 GPIHBP1 GPR162 HAVCR2 HTR2B ICOS IFITM1 IGF2R IL10RA IL10RB IL12RB1 IL15RA IL18BP IL18R1 IL18RAP IL1RAP IL23R IL27RA IL2RA IL2RB IL2RG IL6R IL6ST IL7R INSR ITGA1 ITGA11 ITGA2 ITGA4 ITGA5 ITGA6 ITGAE ITGAL ITGB1 ITGB2 ITGB5 ITGB6 ITGB7 ITGB8 JMJD6 KCNA3 KCNN4 KCNQ1 KCNQ3 KLRC1 KLRC2 KLRG1 KLRK1 LAIR1 LDLR LRP1 LRP6 LTBR LY96 MC1R MCAM MRC2 MSN MYLK NCSTN NECTIN2 NOTCH1 NOTCH2 NRP1 PDCD1 PDCD2 PDE1B PGAP6 PLAUR PLXNA1 PLXNA3 PLXND1 PRLR PTGDR PTGIR PTPRA PTPRC PTPRF PTPRM RIPK1 ROBO1 RPSA RTN4R RXRA RYK S1PR1 S1PR4 SCARB1 SELL SELP SIRPG SMAD3 SORL1 SPN TFRC TGFBR1 TGFBR2 TGFBR3 THBD THY1 TIGIT TLR1 TLR5 TLR7 TMEM67 TNFRSF10A TNFRSF10B TNFRSF10D TNFRSF12A TNFRSF13B TNFRSF13C TNFRSF14 TNFRSF18 TNFRSF1A TNFRSF1B TNFRSF25 TNFRSF4 TRADD TRAF2 VANGL1 VIPR1 VLDLR
Column: Table_3.XLSX-LigMyeloid_RecepCD4-Unnamed_1
Caption: of TNBC analysis using LR hunting and SingleCellSignalR were listed in Supplementary Tables 2, **3**  Click here for additional data file

Genes (446): A2M ACTR2 ADA ADAM10 ADAM12 ADAM15 ADAM17 ADAM23 ADAM28 ADAM9 ADM ADM2 AFDN AGRN AGT ALOX5AP AMH ANGPT2 ANGPT4 ANGPTL2 ANGPTL4 ANOS1 ANXA1 APOA1 APOC2 APOD APOE APP AREG ARF1 ARPC5 ASIP AZGP1 B2M BGN BMP2 BMP7 BMP8B BSG BST1 BST2 BTLA C1QA C1QB C3 C4BPA C5 CALCB CALM1 CALM2 CALM3 CALR CAMP CCL1 CCL13 CCL17 CCL18 CCL19 CCL2 CCL20 CCL21 CCL22 CCL23 CCL24 CCL28 CCL3 CCL4 CCL5 CCL7 CCL8 CCN1 CCN2 CD14 CD1D CD200 CD22 CD24 CD274 CD34 CD36 CD40LG CD47 CD48 CD55 CD58 CD59 CD6 CD70 CD80 CD86 CD99 CDH1 CFH CGN CHAD CKLF CLCF1 CLEC2B COL11A1 COL14A1 COL16A1 COL18A1 COL1A1 COL1A2 COL3A1 COL4A1 COL4A2 COL4A5 COL5A2 COL6A1 COL6A2 COL6A3 COL7A1 COL8A1 COL9A1 COL9A2 COL9A3 COMP CP CSF1 CSF3 CTF1 CTHRC1 CUBN CX3CL1 CXCL1 CXCL10 CXCL11 CXCL12 CXCL13 CXCL16 CXCL2 CXCL3 CXCL5 CXCL6 CXCL8 CXCL9 DCN DEFB1 DLK1 DLK2 DLL1 DLL3 DSC2 DUSP18 EBI3 EDA EDN1 EFEMP1 EFEMP2 EFNA1 EFNA3 EFNA4 EFNA5 EFNB1 EFNB2 EGF EGFL8 EREG F10 F12 F13A1 F8 FABP5 FADD FARP2 FASLG FBLN1 FBN1 FGF1 FGF10 FGF11 FGF13 FGF17 FGF18 FGF2 FGF7 FGL1 FIRRM FLT3LG FN1 FST FYN GAD1 GAS6 GDF10 GDF11 GNAI2 GNAS GPC3 GPC6 GPI GSTP1 GZMB HBEGF HEBP1 HGF HMGB1 HP HRAS HSP90AA1 HSP90B1 HSPA1A HSPA8 HSPG2 ICAM1 ICAM2 ICAM3 ICAM4 ICAM5 ICOSLG IFNB1 IFNG IFNL1 IGF1 IGF2 IGFBP4 IL10 IL12B IL15 IL16 IL18 IL1A IL1B IL1RN IL21 IL23A IL27 IL34 IL36B IL6 IL7 INHA INHBA INHBB INHBC IRAK4 ITGB2 JAG1 JAG2 JAM3 KITLG KLRB1 L1CAM LAMA1 LAMA2 LAMA3 LAMA4 LAMA5 LAMB1 LAMB2 LAMB3 LAMC1 LAMC2 LAMC3 LCN2 LEP LGALS1 LGALS3BP LGALS8 LGALS9 LIF LILRB4 LIN7C LIPC LIPH LPL LRPAP1 LTA LTB LTF LUM LY6G5C LY86 LYPD3 LYZ MADCAM1 MDK MELTF MFAP2 MFAP5 MFGE8 MFNG MICA MICB MMP12 MMP2 MMP7 MMP9 MRC1 MST1 MTMR4 NAMPT NCAM1 NID1 NMU NPNT NPPA NRG1 NRG2 NRG3 NRG4 NRTN NTF3 NTN1 NUCB2 ORM1 OSM OXT PAPLN PDAP1 PDCD1LG2 PDGFA PDGFB PDGFC PDGFD PECAM1 PENK PGF PI3 PIGF PIP PKM PLA2G10 PLAT PLAU PLTP PNOC PODXL PODXL2 POMC PRL PROC PROS1 PRSS23 PSAP PSEN1 PSPN PTDSS1 PTGS2 PTHLH PTMA PTN PVR QDPR QRFP RARRES2 RGMA RGMB RLN2 RNASE2 RPS19 RPS27A RSPO1 RSPO3 RTN4 S100A1 S100A8 S100A9 SAA1 SCGB3A1 SCGB3A2 SCT SELPLG SEMA3A SEMA3B SEMA3C SEMA3D SEMA3E SEMA4A SEMA4B SEMA4C SEMA4D SEMA4F SEMA4G SEMA5A SEMA6D SEMA7A SERPINA1 SERPINC1 SERPINE1 SERPINE2 SERPING1 SFRP1 SFTPD SHBG SLIT1 SLPI SPINK1 SPINT1 SPON2 SPP1 SPTAN1 ST6GAL1 SYK TAC1 TCN2 TCTN1 TF TFPI TG TGFA TGFB1 TGFB2 TGFB3 TGM2 TGS1 THBS1 THBS2 TIMP1 TIMP2 TIMP3 TNC TNF TNFSF10 TNFSF12 TNFSF13 TNFSF13B TNFSF14 TNFSF15 TNFSF18 TNFSF4 TNFSF8 TNFSF9 TP53 UBA52 UBB UBC UCN2 ULBP2 VCAM1 VCAN VEGFA VEGFB VIM VTN VWF WNT1 WNT5A WNT7A WNT7B XCL1 XCL2 YARS1 ZG16B ZP3
Column: Table_3.XLSX-LigMyeloid_RecepCD4-Unnamed_4
Caption: of TNBC analysis using LR hunting and SingleCellSignalR were listed in Supplementary Tables 2, **3**  Click here for additional data file

Genes (365): ABCA1 ACKR1 ACVR1 ACVR1B ACVR1C ACVR2A ACVR2B ACVRL1 ADAM17 ADCY7 ADCY9 ADGRE2 ADGRE5 ADGRG1 ADGRL4 ADRB2 AGR2 ALCAM ALOX5 AMFR AQP1 ATP1A3 ATRN AXL BAMBI BCAM BMPR1A BMPR2 C3AR1 C5AR1 C5AR2 CACNA1C CALCRL CAV1 CCR1 CCR10 CCR2 CCR4 CCR5 CCR6 CCR7 CCR8 CCRL2 CD109 CD151 CD177 CD180 CD19 CD1A CD1B CD2 CD200R1 CD22 CD226 CD244 CD247 CD27 CD28 CD36 CD38 CD3D CD3G CD4 CD40 CD44 CD46 CD47 CD48 CD63 CD69 CD72 CD74 CD79A CD80 CD81 CD82 CD9 CD93 CD96 CELSR1 CHRM3 CLDN4 CLEC2D CNTFR COL13A1 CRHR1 CSF1R CSF3R CSPG4 CTLA4 CX3CR1 CXCR1 CXCR3 CXCR4 CXCR5 CXCR6 DCBLD2 DDR1 DPP4 DSG1 DSG2 DYSF EDA2R EDAR EDNRA EDNRB EFNA3 EGFR ENG EPHA1 EPHA2 EPHA4 EPHA7 EPHB3 EPHB4 EPHB6 EPOR ERAP1 ERBB2 ERBB3 ERG28 ESAM EZR F11R F2R F3 FAS FCGR2A FGFR1 FGFRL1 FLT1 FLT3 FLT4 FPR1 FPR3 FZD1 FZD3 FZD6 FZD7 GFRA1 GFRA3 GP1BA GPC1 GPC2 GPR84 GRM4 HAVCR2 HFE HMMR ICOS IFITM1 IFNAR1 IFNAR2 IFNGR1 IFNGR2 IFNLR1 IGF1R IGF2R IL10RA IL10RB IL12RB1 IL12RB2 IL15RA IL17RC IL18BP IL18R1 IL18RAP IL1R1 IL1RAP IL21R IL27RA IL2RA IL2RB IL2RG IL36R IL6R IL6ST IL7R INSR ITGA1 ITGA2 ITGA3 ITGA4 ITGA5 ITGA6 ITGA9 ITGAE ITGAL ITGAM ITGAV ITGAX ITGB1 ITGB2 ITGB4 ITGB6 ITGB7 ITGB8 JMJD6 KCNA3 KCND1 KCND2 KCNN4 KCNQ1 KCNQ5 KEL KIR2DL1 KIR2DL3 KIT KLRC1 KLRD1 KLRF1 KLRG1 KLRK1 KREMEN2 LAIR1 LDLR LEPR LGR6 LILRA4 LILRB2 LPAR2 LRP1 LRP11 LRP2 LRP5 LRP6 LTBR LY96 MARCO MAS1 MC1R MCAM MERTK MET MGRN1 MRC2 MSN MST1R MYLK NCR3 NCSTN NECTIN2 NEO1 NMUR1 NOTCH1 NOTCH2 NOTCH3 NOTCH4 NPTN NRP1 NRP2 NT5E NTRK1 NTRK2 OCLN OGFR OPRL1 OXTR P2RX7 P2RY14 PDCD1 PDCD2 PDGFRA PDGFRB PECAM1 PGAP6 PGRMC1 PILRA PLA2R1 PLAUR PLD2 PLPP6 PLSCR4 PLXNA1 PLXNA3 PLXNB1 PLXNB2 PLXNC1 PLXND1 PRLR PROCR PTGDR PTGDR2 PTGIR PTPRA PTPRC PTPRF PTPRM PTPRZ1 RAMP1 RAMP2 RAMP3 RET RIPK1 ROBO1 ROBO3 RPSA RTN4R RXRA RYK S1PR1 S1PR4 S1PR5 SCARB1 SDC1 SDC2 SDC4 SELE SELL SELP SIRPA SIRPG SLC37A1 SLC40A1 SMAD3 SORL1 SORT1 SPN ST14 TACR1 TACR2 TBXA2R TFR2 TFRC TGFBR1 TGFBR2 TGFBR3 THY1 TIE1 TIGIT TLR1 TLR2 TLR4 TLR5 TLR6 TLR9 TMEM222 TMEM67 TNFRSF10A TNFRSF10B TNFRSF10C TNFRSF10D TNFRSF12A TNFRSF13C TNFRSF14 TNFRSF18 TNFRSF1A TNFRSF1B TNFRSF25 TNFRSF4 TNFRSF8 TNFRSF9 TRADD TRAF2 TRAF3 TREM2 TSHR TSPAN1 TYROBP UNC5B VANGL1 VIPR1 VIPR2 VTCN1 XCR1
Column: Table_3.XLSX-LigMyeloid_RecepCD4-Unnamed_5
Caption: of TNBC analysis using LR hunting and SingleCellSignalR were listed in Supplementary Tables 2, **3**  Click here for additional data file

Genes (279): A2M ACTR2 ADA ADAM10 ADAM12 ADAM15 ADAM17 ADAM28 ADAM9 ADCYAP1 ADM AFDN AGRN ANGPT1 ANOS1 ANXA1 APOC1 APOC2 APOE APP AREG ARF1 ARPC5 ASIP AZGP1 B2M BGN BMP2 BMP4 BST1 C1QB C3 C4B C5 CALM1 CALM2 CALM3 CALR CAMP CCL11 CCL13 CCL18 CCL19 CCL2 CCL20 CCL22 CCL23 CCL3 CCL4 CCL5 CCL7 CCL8 CCN1 CCN2 CD14 CD200 CD22 CD24 CD274 CD47 CD48 CD55 CD58 CD59 CD6 CD70 CD80 CD86 CDH1 CFH CGA CKLF CLCF1 CLEC3A COL11A1 COL18A1 COL1A1 COL1A2 COL3A1 COL5A1 COL5A2 COL6A1 COL6A2 COL6A3 COL9A2 CP CTHRC1 CXCL10 CXCL11 CXCL12 CXCL13 CXCL16 CXCL9 DCN DEFB1 DLK1 DLL1 DUSP18 EBI3 EFEMP2 EFNA1 EFNA3 EFNA4 EFNA5 EFNB1 EFNB2 EPGN EREG F13A1 F8 FABP5 FADD FARP2 FASLG FBLN1 FBN1 FGF11 FN1 FST FYN GAS6 GDF11 GNAI2 GNAS GPC6 GSTP1 GZMB HBEGF HDC HGF HMGB1 HRAS HSP90AA1 HSP90B1 HSPA8 ICAM1 ICAM2 ICAM3 ICAM4 ICAM5 ICOSLG IFNG IGF1 IL10 IL13 IL15 IL16 IL18 IL1B IL23A IL27 IL6 IL7 INHBA INSL3 ITGB2 ITGB3BP JAG1 KLRB1 LAMA2 LAMA5 LAMB2 LAMB3 LAMC1 LGALS1 LGALS3BP LGALS9 LIF LILRB4 LIN7C LIPC LIPH LPL LRPAP1 LTB LTBP1 LTBP3 LTF LUM LY6G5C LYPD3 LYZ MAPK1 MDK MELTF MFAP2 MFAP5 MFGE8 MFNG MMP1 MMP12 MMP7 MMP9 MRC1 MTMR4 NAMPT NUCB2 OMG OSM PDCD1LG2 PDGFB PECAM1 PIP PKM PLAT PLAU PLTP PNOC PODXL PODXL2 POMC PROC PROS1 PRSS23 PSAP PSEN1 PTDSS1 PTGS2 PTMA PVR QRFP RARRES2 RGMB RPS19 RPS27A RTN4 SCT SELPLG SEMA3A SEMA3C SEMA4A SEMA4C SEMA4D SEMA4G SEMA7A SERPINA1 SERPINC1 SERPINE1 SERPING1 SFRP1 SLPI SPINT1 SPON2 SPP1 SPTAN1 TCTN1 TFPI TGFA TGFB1 TGFB2 TGM2 TGS1 THBS1 THBS2 TIMP1 TIMP2 TIMP3 TLN1 TNC TNF TNFSF10 TNFSF12 TNFSF13 TNFSF14 TNFSF15 TNFSF8 TNFSF9 UBA52 UBB UBC VCAM1 VCAN VCL VEGFA VEGFB VIM WNT5A ZG16B ZP3
Column: Table_3.XLSX-LigMyeloid_RecepCD4-Unnamed_8
Caption: of TNBC analysis using LR hunting and SingleCellSignalR were listed in Supplementary Tables 2, **3**  Click here for additional data file

Genes (214): ABCA1 ACVR1 ACVR2A ADAM17 ADCY7 ADGRE5 ADGRG1 ADRA2B ADRB2 AGR2 ALCAM ATRN BAMBI BCAM BMPR1A BMPR2 C3AR1 C5AR1 CAV1 CCR1 CCR2 CCR4 CCR5 CCR6 CCR7 CCRL2 CD109 CD151 CD2 CD200R1 CD226 CD244 CD247 CD27 CD28 CD38 CD3D CD3G CD4 CD44 CD46 CD47 CD48 CD63 CD69 CD74 CD79A CD80 CD81 CD82 CD9 CD96 CLEC2B CLEC2D CRHR1 CTLA4 CXCR3 CXCR4 CXCR5 CXCR6 DDR1 DPP4 EFNA3 EGFR ENG EPHA4 EPHB6 ERAP1 ERBB4 ERG28 EZR F11R F2R FAS FGFR1 FGFR2 FGFR4 FZD5 FZD6 GPC1 GPC2 GPC4 HAVCR2 HFE HMMR HRH2 ICOS IFITM1 IFNGR1 IFNGR2 IGF2R IL10RA IL10RB IL12RB1 IL12RB2 IL13RA1 IL15RA IL18BP IL18R1 IL18RAP IL27RA IL2RA IL2RB IL2RG IL4R IL6R IL6ST IL7R INSR ITGA1 ITGA11 ITGA2 ITGA4 ITGA5 ITGA6 ITGA8 ITGAE ITGAL ITGAV ITGB1 ITGB2 ITGB5 ITGB6 ITGB7 JMJD6 KCNA3 KCNN4 KLRG1 LAIR1 LDLR LILRB1 LINGO1 LPAR1 LPAR2 LRP1 LRP11 LRP8 LTBR LY96 MGRN1 MRC2 MSN MYLK2 NCSTN NECTIN2 NOTCH1 NOTCH2 NPTN OPRL1 OSMR P2RX7 P2RY14 PDCD1 PDCD2 PECAM1 PGAP6 PGRMC1 PLAUR PLD2 PLPP6 PLXNA1 PLXNA3 PLXNB1 PLXNB2 PLXND1 PRLR PTGIR PTPRA PTPRC PTPRF PTPRU RIPK1 RPSA RXRA RYK S1PR1 S1PR4 SDC1 SDC4 SELL SELP SIRPG SLC40A1 SMAD3 SORL1 SPN ST14 TFRC TGFBR1 TGFBR2 TGFBR3 THY1 TIGIT TLR5 TMEM222 TMEM67 TNFRSF10A TNFRSF10B TNFRSF12A TNFRSF14 TNFRSF1A TNFRSF1B TNFRSF21 TNFRSF25 TNFRSF8 TNFRSF9 TRADD TRAF2 TSHR TSPAN1 TYRO3 VANGL1 VIPR1 VLDLR
Column: Table_3.XLSX-LigMyeloid_RecepCD4-Unnamed_9
Caption: of TNBC analysis using LR hunting and SingleCellSignalR were listed in Supplementary Tables 2, **3**  Click here for additional data file

Genes (391): ACTR2 ADA ADAM10 ADAM12 ADAM15 ADAM17 ADAM23 ADAM28 ADAM9 ADCYAP1 ADM AFDN AGRN AMH ANGPT1 ANOS1 ANXA1 APOA1 APOA2 APOC2 APOD APOE APP ARF1 ARPC5 ASIP B2M BDNF BGN BMP2 BMP5 BMP7 BMP8A BMP8B BST1 BTC BTLA C1QA C3 C4A C4B CALCA CALCB CALM1 CALM2 CALM3 CALR CAMP CCL1 CCL11 CCL13 CCL14 CCL17 CCL18 CCL19 CCL2 CCL20 CCL22 CCL23 CCL24 CCL26 CCL3 CCL4 CCL5 CCL7 CCL8 CCN1 CCN2 CD14 CD177 CD200 CD22 CD24 CD274 CD34 CD36 CD40LG CD47 CD48 CD55 CD58 CD59 CD5L CD6 CD70 CD80 CD86 CDH1 CEACAM1 CFH CGN CHAD CKLF CLCF1 CNTF COL14A1 COL16A1 COL18A1 COL1A1 COL1A2 COL3A1 COL4A1 COL4A2 COL4A4 COL4A5 COL4A6 COL5A1 COL5A2 COL6A1 COL6A2 COL6A3 COL7A1 COL8A1 COL9A2 COL9A3 CORT CP CSF1 CSF2 CTF1 CTHRC1 CXCL10 CXCL11 CXCL12 CXCL13 CXCL16 CXCL9 DEFB1 DHH DLK2 DLL1 DSC2 DUSP18 EBI3 EDA EDIL3 EFEMP2 EFNA1 EFNA3 EFNA4 EFNA5 EFNB1 EFNB2 EGFL8 EREG F12 F13A1 F8 FABP5 FADD FARP2 FASLG FBLN1 FBN1 FGF1 FGF11 FGF13 FGF18 FGF2 FGF22 FGF5 FGF7 FGF9 FN1 FYN GAS6 GDF11 GDF5 GDF7 GDF9 GIP GNAI2 GNAS GPC3 GPI GSTP1 GZMB HAS2 HBEGF HGF HMGB1 HP HRAS HSP90AA1 HSP90B1 HSPA8 HSPG2 IBSP ICAM1 ICAM2 ICAM3 ICAM4 ICAM5 ICOSLG IFNB1 IFNG IFNL1 IGF1 IGF2 IGFL2 IGFL3 IL10 IL11 IL12A IL13 IL15 IL16 IL17C IL18 IL19 IL1A IL1B IL2 IL20 IL23A IL24 IL27 IL34 IL6 IL7 INHBA INHBB INHBE INSL3 IRAK4 JAG1 JAG2 JAM3 KISS1 KITLG KLRB1 L1CAM LAMA1 LAMA2 LAMA3 LAMA4 LAMA5 LAMB1 LAMB2 LAMB3 LAMC1 LEFTY2 LEP LGALS1 LGALS3BP LGALS8 LGALS9 LHB LIF LILRB4 LIN7C LPL LRP1B LRPAP1 LTA LTB LTF LUM LY6G5C LYZ MADCAM1 MATN1 MDK MELTF MEPE MFAP2 MFAP5 MFGE8 MFNG MICA MICB MMP12 MMP7 MMP9 MRC1 MSTN MTMR4 NCAM1 NGF NID1 NPNT NRG1 NRG2 NTS NUCB2 OMG OSM PDCD1LG2 PDGFB PECAM1 PF4 PGF PI3 PKM PLAT PLAU PLTP PODXL PODXL2 POMC PRND PROS1 PRSS23 PSEN1 PTDSS1 PTGS2 PTHLH PTMA PTN PVR QDPR QRFP RARRES2 RIMS2 RPS27A RSPO2 RSPO3 RSPO4 RTN4 SAA1 SELPLG SEMA3A SEMA3B SEMA3C SEMA3E SEMA3G SEMA4A SEMA4B SEMA4C SEMA4D SEMA4F SEMA4G SEMA7A SERPINC1 SERPINE1 SERPING1 SFRP1 SFTPD SLIT1 SLIT2 SLPI SORBS1 SPON2 SPP1 SPTAN1 SYK TCTN1 TFPI TGFA TGFB1 TGFB2 TGFB3 TGM2 TGS1 THBS1 TIMP1 TIMP2 TIMP3 TNC TNF TNFSF10 TNFSF12 TNFSF13 TNFSF13B TNFSF14 TNFSF15 TNFSF18 TNFSF4 TNFSF8 TNFSF9 TP53 TSLP UBA52 UBB UBC UCN UCN2 ULBP2 VCAM1 VCAN VEGFA VEGFC VIM VTN VWF WNT1 WNT2B WNT5A WNT7B ZG16B ZP3
Column: Table_3.XLSX-LigMyeloid_RecepCD4-Unnamed_12
Caption: of TNBC analysis using LR hunting and SingleCellSignalR were listed in Supplementary Tables 2, **3**  Click here for additional data file

Genes (260): ABCA1 ACVR1 ACVR1B ACVR1C ACVR2A ACVR2B ADAM17 ADCY7 ADCY9 ADGRE2 ADGRE5 ADGRG1 ADRB2 ALCAM AMFR AQP1 ATP1A3 ATRN AXL BAMBI BEX3 BMPR1A C3AR1 CAV1 CCR1 CCR2 CCR4 CCR5 CCR6 CCR7 CCR8 CCRL2 CD109 CD151 CD2 CD200R1 CD209 CD226 CD244 CD247 CD27 CD28 CD38 CD3D CD3G CD4 CD40 CD44 CD46 CD47 CD48 CD5 CD53 CD63 CD69 CD72 CD74 CD81 CD82 CD9 CD93 CD96 CDON CLEC2D CR1 CRHR1 CSF1R CTLA4 CXCR3 CXCR4 CXCR5 CXCR6 DCBLD2 DDR1 DDR2 DPP4 DSG2 DYSF EDA2R ENG EPHA1 EPHA4 EPHB3 EPHB6 EPOR ERAP1 ERBB2 ERG28 EZR F11R F2R FAS FCGR2A FGFR1 FGFRL1 FZD3 FZD4 FZD6 GIPR GPC1 HAVCR2 HFE ICOS IFITM1 IFNAR1 IFNAR2 IFNGR1 IFNGR2 IFNLR1 IGF2R IGFLR1 IL10RA IL10RB IL11RA IL12RB1 IL12RB2 IL13RA1 IL15RA IL17RC IL17RE IL18BP IL18R1 IL18RAP IL1RAP IL20RB IL23R IL27RA IL2RA IL2RB IL2RG IL4R IL6R IL6ST IL7R ITGA1 ITGA2 ITGA3 ITGA4 ITGA5 ITGA6 ITGAE ITGAL ITGAM ITGAV ITGB1 ITGB2 ITGB7 JMJD6 KCNA3 KCNN4 KCNQ1 KIDINS220 KISS1R KLRC1 KLRD1 KLRG1 KLRK1 LAIR1 LDLR LEPR LGR4 LGR6 LPAR3 LRP11 LRP5 LRP8 LTBR LY96 LYVE1 MAGED1 MCAM MERTK MGRN1 MSN MYLK NCR3 NCSTN NECTIN2 NGFR NOTCH1 NOTCH2 NRP2 NT5E NTRK1 ORAI2 OSMR P2RX7 P2RY14 PDCD1 PDCD2 PECAM1 PGAP6 PGRMC1 PHEX PLAUR PLD2 PLPP6 PLXNA3 PLXNB2 PLXNC1 PLXND1 PROCR PTCH1 PTGDR PTGIR PTPRA PTPRC PTPRM PVR RAMP1 RAMP3 RIPK1 ROBO3 RPSA RTN4R RXRA RYK S1PR1 S1PR4 SCARB1 SCARF1 SDC1 SDC4 SELL SELP SIRPG SLC40A1 SMAD3 SORL1 SPN SSTR3 TFRC TGFBR1 TGFBR2 TGFBR3 TIGIT TLR1 TLR6 TMEM222 TMEM67 TNFRSF10A TNFRSF10B TNFRSF10D TNFRSF12A TNFRSF13B TNFRSF14 TNFRSF18 TNFRSF1A TNFRSF1B TNFRSF25 TNFRSF4 TNFRSF8 TNFRSF9 TRADD TRAF2 TRAF3 TRPC3 TSPAN1 VANGL1 VIPR1
Column: Table_3.XLSX-LigMyeloid_RecepCD4-Unnamed_13
Caption: of TNBC analysis using LR hunting and SingleCellSignalR were listed in Supplementary Tables 2, **3**  Click here for additional data file

Genes (296): A2M ACTR2 ADA ADAM10 ADAM12 ADAM15 ADAM17 ADAM28 ADAM9 ADM AFDN AGRN ALOX5AP ANOS1 ANXA1 APOA1 APOC2 APOE APP AREG ARPC5 ASIP AZGP1 B2M BGN BST1 BTC BTLA C1QA C1QB C3 C6orf15 CALM1 CALM2 CALM3 CALR CAMP CCL13 CCL17 CCL18 CCL19 CCL2 CCL20 CCL21 CCL22 CCL3 CCL4 CCL5 CCL7 CCL8 CCN1 CCN2 CD14 CD200 CD22 CD24 CD274 CD47 CD48 CD55 CD58 CD59 CD6 CD70 CD80 CD86 CDH1 CEACAM6 CFH CGN CKLF CLCF1 COL16A1 COL18A1 COL1A1 COL1A2 COL3A1 COL4A1 COL4A4 COL4A6 COL5A1 COL5A2 COL6A1 COL6A2 COL6A3 COL7A1 COL8A1 COL9A2 COL9A3 CP CTHRC1 CXCL10 CXCL11 CXCL12 CXCL13 CXCL16 CXCL9 DCN DEFB1 DLL1 DUSP18 EBI3 EFEMP1 EFEMP2 EFNA1 EFNA3 EFNA4 EFNB1 EFNB2 EREG F13A1 F8 FABP5 FADD FARP2 FBLN1 FBN1 FGF11 FGF13 FGF18 FGF7 FIRRM FN1 FYN GDF11 GDF9 GNAI2 GNAS GPC3 GPI GSTP1 GZMB HAS2 HBEGF HDC HGF HMGB1 HP HRAS HSP90AA1 HSP90B1 HSPA8 HSPG2 IBSP ICAM1 ICAM2 ICAM3 ICAM4 ICOSLG IFNB1 IGF1 IGFL1 IL10 IL12B IL15 IL16 IL18 IL1A IL1B IL2 IL23A IL27 IL6 IL7 INHBA INSL3 ITGB2 JAG1 KLRB1 LAMA2 LAMA3 LAMA4 LAMA5 LAMB1 LAMB2 LAMB3 LAMC1 LAMC2 LGALS1 LGALS3BP LGALS9 LILRB4 LIN7C LPL LRP1B LRPAP1 LTB LTF LUM LY6G5C LYZ MATN1 MDK MELTF MFAP5 MFGE8 MFNG MMP1 MMP12 MMP13 MMP7 MMP9 MRC1 MTMR4 NCAM1 NDP NGF NID1 NPNT NUCB2 OMG OSM PDCD1LG2 PDGFA PDGFB PDGFC PECAM1 PIP PKM PLAT PLAU PLTP PODXL PODXL2 POMC PROC PRSS23 PSAP PSEN1 PTDSS1 PTGS2 PTHLH PTMA PTN PVR RPS27A RTN4 SELPLG SEMA3A SEMA3F SEMA4A SEMA4B SEMA4C SEMA4D SEMA7A SERPINA1 SERPINE1 SERPINE2 SERPING1 SFTPD SLPI SPINK1 SPON2 SPP1 SPTAN1 TCTN1 TFPI TGFA TGFB1 TGFB2 TGM2 TGS1 THBS1 THBS2 TIMP1 TIMP2 TIMP3 TNC TNF TNFSF10 TNFSF11 TNFSF12 TNFSF13B TNFSF14 TNFSF15 TNFSF18 TNFSF4 TNFSF9 TPH1 UBA52 UBB UBC UCN2 VCAM1 VCAN VEGFA VEGFC VIM VTN VWF WNT2 WNT2B WNT5A WNT7B ZG16B ZP3
Column: Table_3.XLSX-LigMyeloid_RecepCD4-Unnamed_16
Caption: of TNBC analysis using LR hunting and SingleCellSignalR were listed in Supplementary Tables 2, **3**  Click here for additional data file

Genes (193): ABCA1 ACVR1B ACVR2A ADAM17 ADCY7 ADGRE5 ADGRG1 ADRB2 ALCAM ALK ALOX5 AMFR ATP1A3 BEX3 C3AR1 CAV1 CCR4 CCR5 CCR6 CCR7 CD151 CD19 CD2 CD200R1 CD226 CD247 CD27 CD28 CD36 CD38 CD3D CD3G CD4 CD40 CD44 CD46 CD47 CD48 CD53 CD63 CD69 CD74 CD81 CD82 CD9 CD96 CEACAM1 CLEC2D CR1 CTLA4 CXCR3 CXCR4 CXCR5 CXCR6 DCBLD2 DDR1 DPP4 EFNA3 EGFR EPHA1 EPHA4 EPHB6 ERAP1 ERG28 EZR F11R F2R FAS FGFR1 FZD1 FZD3 FZD4 GJB2 HAVCR2 HRH1 HRH2 HRH4 HTR2B ICOS IFITM1 IFNAR1 IFNAR2 IGF1R IGF2R IGFLR1 IL10RA IL10RB IL12RB1 IL15RA IL18R1 IL1RAP IL27RA IL2RA IL2RB IL2RG IL6R IL6ST IL7R ITGA1 ITGA2 ITGA4 ITGA6 ITGAE ITGAL ITGAV ITGB1 ITGB2 ITGB4 ITGB7 ITGB8 JMJD6 KCNN4 KCNQ1 KCNQ5 KIDINS220 KLRC1 KLRD1 KLRG1 LAIR1 LRP1 LRP8 LY96 MAGED1 MET MGRN1 MSN NCSTN NOTCH1 NOTCH2 NT5E OCLN OPRM1 ORAI2 OSMR P2RX7 PDCD1 PDCD2 PDGFRA PECAM1 PGAP6 PGRMC1 PLAUR PLPP6 PLSCR4 PLXNA1 PLXNA3 PLXNA4 PLXNB2 PLXNC1 PTGIR PTPRA PTPRC PTPRF RIPK1 RPSA RXRA RYK S1PR1 S1PR4 SELL SELP SIRPG SLC40A1 SMAD3 SORL1 SPN TFRC TGFBR2 TGFBR3 THBD THY1 TIGIT TLR1 TMEM222 TMEM67 TNFRSF10A TNFRSF10B TNFRSF11B TNFRSF12A TNFRSF13C TNFRSF14 TNFRSF17 TNFRSF18 TNFRSF1B TNFRSF21 TNFRSF25 TNFRSF4 TNFRSF9 TRADD TRAF2 TRPC3 VANGL1 VIPR1
Column: Table_3.XLSX-LigMyeloid_RecepCD4-Unnamed_17
Caption: of TNBC analysis using LR hunting and SingleCellSignalR were listed in Supplementary Tables 2, **3**  Click here for additional data file

Genes (204): ACTR2 ADA ADAM10 ADAM12 ADAM15 ADAM17 ADAM9 ADM ADM2 ALOX5AP ANXA1 APP AREG ARF1 ARPC5 AZGP1 B2M BST2 BTLA C1QB CALM1 CALM2 CALM3 CALR CCL2 CCL20 CCL21 CCL28 CCL3 CCL4 CCL5 CD200 CD22 CD274 CD36 CD40LG CD47 CD48 CD52 CD55 CD58 CD59 CD6 CD99 CEACAM1 CFH CLCF1 CLEC2B COL16A1 COL18A1 COL1A1 COL1A2 COL3A1 COL6A2 COL6A3 CSF1 CSF2 CXCL16 CXCL3 DLK1 DLK2 DLL1 DSC1 DUSP18 EDA EFNA1 EFNA4 F12 F13A1 F8 FABP5 FADD FASLG FGF7 FGF9 FLT3LG FN1 FST FYN GDF11 GNAI2 GNAS GPC3 GPI GSTP1 GZMB HEBP1 HMGB1 HRAS HSP90AA1 HSP90B1 HSPA1A HSPA8 ICAM1 ICAM2 ICAM3 IFNG IFNL1 IGF1 IL16 IL17A IL1RN IL2 IL23A IL24 IL4 IRAK4 ITGB3BP JAG2 KLRB1 LAMA4 LAMB1 LAMB2 LAMB3 LGALS1 LGALS3BP LGALS9 LIN7C LIPC LRPAP1 LTA LTB LTBP3 LUM LY6G5C LY86 LYPD3 MATN1 MDK MELTF MFGE8 MFNG MICA MMP9 MTMR4 NAMPT NUCB2 OSM P4HB PDAP1 PDGFD PECAM1 PGF PKM PLAT PLTP POMC PRSS23 PSAP PSEN1 PSPN PTDSS1 PTHLH PTMA PTN QDPR RARRES2 RELN RLN2 RPS19 RPS27A RTN4 S100A9 SELPLG SEMA4A SEMA4C SEMA4D SERPINE2 SERPING1 SFRP1 SPON2 SPP1 SPTAN1 ST6GAL1 TFPI TGFA TGFB1 TGS1 THBS1 TIMP1 TIMP2 TLN1 TNF TNFSF10 TNFSF12 TNFSF13B TNFSF14 TNFSF8 TNFSF9 TP53 UBA52 UBB UBC ULBP2 VASP VCAM1 VCAN VCL VEGFA VEGFB VIM VWF WNT7A ZP3
Column: Table_3.XLSX-LigCD4_RecepMyeloid-Ligand_CD4_T-cells_Receptor_Myeloid
Caption: of TNBC analysis using LR hunting and SingleCellSignalR were listed in Supplementary Tables 2, **3**  Click here for additional data file

Genes (232): ABCA1 ACKR1 ACKR2 ACKR4 ACVR1 ACVR1B ACVR2A ADCY7 ADCY9 ADGRE2 ADGRE5 ADORA1 ADRA2A ADRA2B ADRB2 AGR2 ALCAM ALOX5 AMFR ASGR1 ASGR2 AXL BMPR1A BMPR2 C5AR1 CALCR CALCRL CAV1 CCR1 CCR2 CCR5 CCR6 CCR7 CCRL2 CD109 CD151 CD180 CD1A CD1B CD2 CD200R1 CD209 CD22 CD247 CD36 CD38 CD3G CD4 CD40 CD44 CD47 CD53 CD63 CD69 CD72 CD74 CD79A CD80 CD81 CD93 CLEC2D CMKLR1 CNTNAP1 CR1 CSF1R CSF2RA CSF2RB CSF3R CXCR2 CXCR3 CXCR4 DDR2 DPP4 DSG2 DYSF EDA2R EDNRB ENG EPHA4 EPHB2 EPHB6 ERAP1 ERBB2 ERBB3 EZR F3 FAS FGFR1 FLT3 FPR1 FPR2 FPR3 FZD2 FZD5 GFRA1 GFRA2 GPC4 GPR162 GPR84 GRIN2C GRIN2D HAVCR2 HFE HMMR IFNGR1 IFNGR2 IGF1R IGF2R IL10RB IL12RB1 IL13RA1 IL17RA IL17RC IL1R1 IL1R2 IL20RB IL2RA IL2RG IL36R IL3RA IL4R IL6ST INSR ITGA11 ITGA4 ITGA5 ITGA6 ITGA7 ITGA8 ITGA9 ITGAL ITGAM ITGAV ITGAX ITGB1 ITGB2 ITGB5 ITGB7 JMJD6 KCNJ15 KCNN4 KCNQ1 KLRC1 KLRF1 KLRK1 LDLR LILRA4 LILRB1 LILRB2 LPAR3 LRP1 LTBR MC1R MERTK MSN MYLK NCSTN NGFR NOTCH1 NOTCH2 NOTCH4 NRP1 NRP2 OPRM1 P2RY12 PDE1B PDGFRA PDGFRB PGAP6 PGRMC1 PILRA PLAUR PLD2 PLXNA1 PLXNB2 PLXND1 PTGIR PTPRA PTPRC PTPRS RAMP1 RIPK1 ROBO4 RPSA RXRA S1PR1 S1PR3 S1PR4 SCARB1 SCARF1 SDC2 SDC3 SDC4 SELL SIGLEC10 SIRPA SIRPG SMAD3 SORL1 SORT1 SPN TFRC TGFBR1 TGFBR2 TGFBR3 THBD TLR1 TLR2 TLR4 TLR6 TLR7 TMEM222 TNFRSF10A TNFRSF10B TNFRSF10C TNFRSF10D TNFRSF11B TNFRSF12A TNFRSF13C TNFRSF14 TNFRSF19 TNFRSF1A TNFRSF1B TNFRSF21 TNFRSF25 TNFRSF8 TNFRSF9 TRADD TRAF2 TRAF3 UNC5B VIPR1
Column: Table_3.XLSX-LigCD4_RecepMyeloid-Unnamed_1
Caption: of TNBC analysis using LR hunting and SingleCellSignalR were listed in Supplementary Tables 2, **3**  Click here for additional data file

Genes (383): A2M ACTR2 ADA ADAM10 ADAM12 ADAM15 ADAM17 ADAM23 ADAM28 ADAM9 ADM ADM2 AFDN AGRN ALOX5AP AMH ANGPT1 ANGPT2 ANGPTL2 ANGPTL4 ANOS1 ANXA1 APLN APOA1 APOD APOE APP AREG ARF1 ARPC5 ASIP AZGP1 B2M BGN BMP8B BSG BST2 BTLA C1QA C1QB C3 C4A C5 CALCB CALM1 CALM2 CALM3 CALR CCL19 CCL2 CCL20 CCL22 CCL23 CCL28 CCL3 CCL4 CCL5 CCN1 CCN2 CD14 CD177 CD200 CD22 CD24 CD274 CD34 CD36 CD40LG CD47 CD48 CD52 CD55 CD58 CD59 CD6 CD70 CD80 CD86 CD99 CDH1 CEACAM1 CFH CGN CHAD CKLF CLCF1 CNTN2 COL14A1 COL16A1 COL18A1 COL1A1 COL1A2 COL3A1 COL4A1 COL4A2 COL4A5 COL5A1 COL5A2 COL5A3 COL6A1 COL6A2 COL6A3 COL9A2 COL9A3 COMP CSF1 CTHRC1 CUBN CX3CL1 CXCL1 CXCL10 CXCL11 CXCL12 CXCL13 CXCL16 CXCL2 CXCL3 CXCL8 CXCL9 DCN DEFB1 DLK1 DLK2 DLL1 DLL3 DSC1 DSC2 DUSP18 EBI3 ECM1 EDA EDN1 EDN3 EFEMP1 EFEMP2 EFNA1 EFNA3 EFNA4 EFNB1 F12 F8 FABP5 FADD FARP2 FASLG FBLN1 FBLN2 FCER2 FGF10 FGF11 FGF18 FGF22 FGF7 FGF9 FIRRM FLT3LG FN1 FYN GAS6 GDF10 GDF11 GNAI2 GNAS GPC3 GPI GSTP1 GZMB HBEGF HEBP1 HMGB1 HP HRAS HSP90AA1 HSP90B1 HSPA1A HSPA8 HSPG2 ICAM1 ICAM2 ICAM3 ICAM4 ICOSLG IFNG IFNL1 IGF1 IGF2 IGFBP4 IGFL2 IL10 IL12A IL15 IL16 IL17A IL18 IL1B IL1RN IL2 IL21 IL23A IL24 IL26 IL34 IL6 IL7 INHBA INHBB INSL3 IRAK4 ITGB2 ITGB3BP JAG1 JAM3 KLRB1 LAMA2 LAMA4 LAMA5 LAMB1 LAMB2 LAMC1 LAMC3 LCN2 LGALS1 LGALS3BP LGALS8 LGALS9 LILRB4 LIN7C LIPC LPL LRPAP1 LTA LTB LTBP1 LTBP3 LTF LUM LY6G5C LY86 LYPD3 LYZ MADCAM1 MAPK1 MDK MELTF MFAP2 MFGE8 MFNG MICA MICB MMP12 MMP2 MMP7 MST1 MTMR4 NAMPT NID1 NLGN2 NLGN3 NPW NRG2 NRTN NTF3 NTN1 NTNG2 NUCB2 OSM OXT P4HB PAPLN PDAP1 PDGFA PDGFB PDGFD PECAM1 PENK PGF PIGF PIP PKM PLAT PLG PLTP PMCH PNOC PODXL PODXL2 POMC PON2 PRSS23 PSAP PSEN1 PSPN PTDSS1 PTHLH PTMA PTN QDPR RARRES2 RGMA RGMB RIMS2 RLN1 RLN2 RPS19 RPS27A RSPO1 RSPO3 RTN4 S100A1 S100A8 S100A9 SAA1 SCGB3A1 SELPLG SEMA3B SEMA3E SEMA3F SEMA3G SEMA4A SEMA4B SEMA4C SEMA4D SEMA4F SEMA6A SEMA6D SERPINA1 SERPINE1 SERPINE2 SERPING1 SFRP1 SLPI SPINT1 SPON2 SPP1 SPTAN1 ST6GAL1 SYK TAC1 TCN2 TCTN1 TFPI TG TGFA TGFB1 TGS1 THBS1 TIMP1 TIMP2 TIMP3 TLN1 TNC TNF TNFSF10 TNFSF11 TNFSF12 TNFSF13 TNFSF13B TNFSF14 TNFSF15 TNFSF4 TNFSF8 TNFSF9 TP53 TYROBP UBA52 UBB UBC UCN ULBP2 VASP VCAM1 VCAN VCL VEGFA VEGFB VIM WNT1 WNT7A XCL1 XCL2 YARS1 ZG16B ZP3
Column: Table_3.XLSX-LigCD4_RecepMyeloid-Unnamed_4
Caption: of TNBC analysis using LR hunting and SingleCellSignalR were listed in Supplementary Tables 2, **3**  Click here for additional data file

Genes (395): ABCA1 ACKR1 ACKR2 ACKR4 ACVR1 ACVR1B ACVR1C ACVR2A ACVR2B ACVRL1 ADAM17 ADCY7 ADCY9 ADGRE2 ADGRE5 ADGRL4 ADORA1 ADORA2B ADRA2A ADRA2B ADRB2 ADRB3 AGR2 AGTR1 ALCAM ALK ALOX5 AMFR APLNR AQP1 ASGR1 ASGR2 ATRN AXL BAMBI BCAM BMPR1A BMPR2 C3AR1 C5AR1 C5AR2 CACHD1 CALCRL CATSPER1 CAV1 CCR1 CCR10 CCR2 CCR3 CCR4 CCR5 CCR6 CCR7 CCR8 CCRL2 CD109 CD151 CD180 CD19 CD1A CD1B CD2 CD200R1 CD209 CD22 CD244 CD247 CD27 CD28 CD36 CD38 CD3D CD3G CD4 CD40 CD44 CD46 CD47 CD48 CD53 CD63 CD69 CD72 CD74 CD79A CD80 CD81 CD82 CD9 CD93 CDH2 CDH6 CELSR1 CHRM3 CLEC2D CMKLR1 CNTFR CNTN1 CNTNAP2 CR1 CR2 CRHR1 CSF1R CTLA4 CX3CR1 CXCR1 CXCR2 CXCR3 CXCR4 CXCR5 CXCR6 DCBLD2 DDR1 DPP4 DSG2 DYSF EDA2R EDAR EDNRA EDNRB EFNA3 EGFR ENG EPHA1 EPHA2 EPHA4 EPHB1 EPHB2 EPHB3 EPHB4 EPHB6 ERAP1 ERBB2 ERBB3 ERBB4 ESAM EZR F11R F2R F2RL1 F3 FAS FCGR2A FGFR1 FGFR2 FLT1 FLT3 FLT4 FPR1 FPR2 FPR3 FZD1 FZD2 FZD3 FZD5 FZD7 FZD9 GFRA1 GFRA2 GJB2 GPC1 GPC2 GPC4 GPR162 GPR75 GPR84 GRIN2D GYPE HAVCR2 HFE HMMR HTR2A HTR6 ICOS IFITM1 IFNGR1 IFNGR2 IFNLR1 IGF1R IGF2R IGFLR1 IL10RA IL10RB IL12RB1 IL15RA IL17RA IL17RC IL18BP IL18R1 IL18RAP IL1R1 IL1R2 IL1RAP IL20RA IL21R IL23R IL27RA IL2RA IL2RB IL2RG IL36R IL6R IL6ST IL7R INSR ITGA1 ITGA2 ITGA2B ITGA3 ITGA4 ITGA5 ITGA6 ITGA9 ITGAD ITGAE ITGAL ITGAM ITGAV ITGAX ITGB1 ITGB2 ITGB3 ITGB4 ITGB5 ITGB6 ITGB7 ITGB8 JMJD6 KCNA3 KCNJ10 KCNJ15 KCNN4 KCNQ1 KCNQ3 KCNQ5 KDR KLRC1 KLRD1 KLRG1 KLRK1 KREMEN1 LAIR1 LDLR LEPR LGR4 LGR6 LIFR LILRA4 LILRB1 LILRB2 LPAR3 LRP1 LRP11 LRP2 LRP5 LRP6 LRP8 LRRC4 LTBR LY96 MARCO MC1R MERTK MET MGRN1 MSN MST1R MYLK NCSTN NECTIN2 NEO1 NGFR NOTCH1 NOTCH2 NOTCH3 NOTCH4 NPTN NRP1 NRP2 NRXN2 NT5E NTRK2 NTRK3 OCLN OGFR OPRL1 OXTR P2RY12 PDCD1 PDE1B PDGFRA PDGFRB PECAM1 PGAP6 PGRMC1 PILRA PLAUR PLD2 PLGRKT PLPP6 PLSCR4 PLXNA1 PLXNA2 PLXNA3 PLXNA4 PLXNB1 PLXNB2 PLXND1 PRLR PTGDR PTGIR PTPRA PTPRC PTPRF PTPRM PTPRS RAMP1 RAMP2 RAMP3 RIPK1 RPSA RTN4R RXFP1 RXRA RYK S1PR1 S1PR3 S1PR4 SCARB1 SCARF1 SDC1 SDC2 SDC3 SDC4 SELE SELL SELP SIGLEC10 SIRPA SIRPG SLC45A3 SLC5A11 SMAD3 SORL1 SORT1 SPN ST14 TACR2 TFRC TGFBR1 TGFBR2 TGFBR3 THBD THY1 TIE1 TLR1 TLR2 TLR4 TLR5 TLR6 TLR7 TMEM222 TMEM67 TNFRSF10A TNFRSF10B TNFRSF10C TNFRSF10D TNFRSF11A TNFRSF11B TNFRSF12A TNFRSF13B TNFRSF13C TNFRSF14 TNFRSF1A TNFRSF1B TNFRSF21 TNFRSF25 TNFRSF4 TNFRSF8 TNFRSF9 TRADD TRAF2 TRAF3 TREM1 TREM2 TSHR TSPAN1 TYRO3 TYROBP UNC5B VANGL1 VIPR1 VTCN1 XCR1 ZNRF3
Column: Table_3.XLSX-LigCD4_RecepMyeloid-Unnamed_5
Caption: of TNBC analysis using LR hunting and SingleCellSignalR were listed in Supplementary Tables 2, **3**  Click here for additional data file

Genes (234): A2M ACTR2 ADAM10 ADAM12 ADAM15 ADAM17 ADAM23 ADAM9 AGRN ALOX5AP ANXA1 APOA1 APOD APOE APP AREG ARF1 ARPC5 AZGP1 B2M BGN BMP4 BMP8B BST2 BTLA C1QA C1QB CALCB CALM1 CALM2 CALM3 CALR CAMP CCL19 CCL2 CCL20 CCL28 CCL3 CCL4 CCL5 CCN1 CCN2 CD200 CD274 CD40LG CD47 CD48 CD52 CD55 CD58 CD59 CD6 CD70 CD99 CDH1 CEACAM1 CFH CLCF1 COL16A1 COL18A1 COL1A1 COL3A1 COL4A1 COL5A3 COL6A1 COL6A2 COL6A3 COL9A2 CSF1 CSF2 CTHRC1 CX3CL1 CXCL1 CXCL10 CXCL13 CXCL16 CXCL2 CXCL3 CXCL8 DCN DLK1 DSC2 DUSP18 EBI3 EDN1 EFEMP1 EFNA1 EFNA3 EFNB1 F12 FABP5 FADD FARP2 FASLG FGF11 FGF12 FGG FIRRM FLT3LG FN1 FYN GNAI2 GNAS GPI GSTP1 GZMB HBEGF HEBP1 HMGB1 HPX HRAS HSP90AA1 HSP90B1 HSPA1A HSPA8 ICAM1 ICAM2 ICAM3 IFNG IGF2 IGFL2 IL15 IL16 IL18 IL1B IL21 IL23A IL26 IL7 INHBA INHBB INSL3 IRAK4 ITGB2 ITGB3BP KLRB1 L1CAM LAMA5 LAMB3 LGALS1 LGALS3BP LGALS9 LIF LIN7C LRPAP1 LTA LTB LTBP1 LTF LUM LY6G5C LYPD3 LYZ MDK MFAP2 MFGE8 MFNG MMP1 MMP9 MTMR4 NAMPT NPB NPNT NPW NUCB2 OSM P4HB PDCD1LG2 PDGFB PECAM1 PIGF PIP PKM PLAT PLAU PLTP PODXL2 POMC PSAP PSEN1 PTDSS1 QDPR RARRES2 RGMA RGMB RPS19 RPS27A RSPO3 RTN4 S100A8 S100A9 SELPLG SEMA4D SEMA7A SERPINA1 SERPING1 SFRP1 SLPI SPINT1 SPON2 SPP1 SPTAN1 ST6GAL1 SYK TCTN1 TGFB1 TGFB3 TGS1 THBS1 TIMP1 TIMP2 TLN1 TNF TNFSF10 TNFSF12 TNFSF13 TNFSF13B TNFSF14 TNFSF4 TNFSF8 TNFSF9 TP53 TYROBP UBA52 UBB UBC VASP VCAM1 VEGFA VEGFB VIM WNT7A XCL1 ZG16B
Column: Table_3.XLSX-LigCD4_RecepMyeloid-Unnamed_8
Caption: of TNBC analysis using LR hunting and SingleCellSignalR were listed in Supplementary Tables 2, **3**  Click here for additional data file

Paper: PMC8420858 (part 1 of 13)
